Paper: PMC8352908
Source: Rummagene, which extracts columns of genes from supplementary tables. Genes are given as human symbols even where the study used another organism, and not in the table's order.

Column: 41598_2021_95451_MOESM3_ESM.xlsx-peptide_xic_data-Unnamed_2
Caption: total of 48 proteins were detected across all eight SEC fractions (F0-F7, Supplemental Table **S2**)  Supplementary Table 2
Genes (29): A1BG, ACTB, AHSG, APOA1, APOA2, APOA4, APOB, APOC1, APOC2, APOC3, APOC4, APOD, APOE, APOF, APOL1, APOM, AZGP1, ERVMER34-1, LCAT, LPA, MRS2, ORM1, PLTP, PON1, SAA1, SAA4, SERPINA1, SERPINA3, THRB
